Paper: PMC8296686
Gene lists read by software from the paper's tables and supplementary files (Rummagene). Names were converted to human gene symbols, whatever the organism studied; row order is not kept.

Column: 13287_2021_2501_MOESM1_ESM.docx-1-Name
Caption: (Invitrogen) after 70% confluency. The primers of these RNA oligoribonucleotides were listed in Table **S1**  Additional file 1:. Table S1. Sequences of RNA oligoribonucleotide. Table S2. T Primers for quantitative expression analysis of qRT-PCR
Genes (5): IBSP SPP1 RUNX2 GAPDH BAMBI
